Gene lists read by software from the paper's tables and supplementary files (Rummagene). Names were converted to human gene symbols, whatever the organism studied; row order is not kept.

Genes (356): ABCA2, ABL1, ACOT12, ACSBG1, ACSF3, ACTC1, ADAM7, ADAMTS7, ADAMTSL3, ADGRV1, AFDN, AGGF1, AGRN, AGTR2, AKAP17A, ALDH3A2, ALG12, AMD1, ANKRD11, ANKRD34B, AP3B2, APOOL, AQR, AR, ARHGEF10, ARNT2, ARRDC1, ARRDC5, ASCC3, ASMTL, ATP11A, BEND3, BIN3, BMP1, BNC1, BRCA1, BRD1, C1orf159, C3, C8orf74, CACNA1B, CAMTA1, CASK, CATSPERD, CCAR2, CCDC144A, CCNC, CD226, CDC16, CDH13, CDH8, CDIN1, CDKN2A, CELF5, CELSR1, CEMIP, CERS3, CFAP74, CHAMP1, CHD5, CHMP1A, CHMP7, CHRNB4, CIMAP1B, CMYA5, COL10A1, COL23A1, COL4A1, COL4A2, COMMD4, COX5A, CPNE7, CPT1B, CRHBP, CRLF2, CSF2RA, CSGALNACT1, CSK, CSPG4, CYLC1, CYP1A1, DACH2, DCLK1, DENND1C, DIPK1B, DLC1, DLL1, DMD, DMTN, DNAH9, DNAJA4, DNAJC11, DOCK5, DOHH, DOK2, DPH6, DPH7, DPP7, DPP9, DSE, DYNLT2, EDA2R, EGR3, ENTPD2, EPHX2, ERBB2, ERICH1, ESPN, ETFA, EXD3, FAH, FAM120B, FAM219B, FANCA, FANCI, FARP1, FBXW5, FOXO1, FSD2, FUT3, FUT5, FZD3, GALR3, GATA4, GFRA2, GIPC3, GNA15, GPR108, GPR153, GPR34, GPR6, GPRC6A, GRAMD4, GRIK2, GRIN1, GRK1, HACE1, HDAC2, HEPH, HES5, HMBOX1, HMG20A, HR, HS3ST5, IL16, IL17REL, IL3RA, INPP5E, INTS10, IQGAP2, ISG15, KCNRG, KHSRP, KIF13B, KLHL17, KPNA5, LAMA4, LAMC3, LCN8, LINGO1, LMAN1L, LMNB2, LONP1, LPL, LRBA, LRG1, LUZP4, LZTS1, MAN1A1, MAN1B1, MAN2C1, MAP2K4, MAPK8IP2, MAPKBP1, MATK, MCF2L, MCHR2, MCM9, MCPH1, MEF2C, MEGF6, MGA, MICAL1, MICU3, MINAR1, MLC1, MMEL1, MOV10L1, MPND, MPRIP, MRTFA, MSH3, MSR1, MTHFD1L, MXRA5, MYOCD, NAT9, NCOR1, NDFIP2, NEFL, NEIL1, NF1, NKX2-6, NKX3-1, NOTCH1, NPHP4, NPY2R, NRG4, NRTN, NSMF, NUDT18, NUGGC, NUP214, NUS1, PANK4, PANX2, PARK7, PCM1, PDE10A, PDSS2, PER3, PEX10, PGBD4, PHYKPL, PIGL, PIK3R1, PIWIL2, PLEKHG1, PLEKHG5, PLEKHN1, PLIN4, PLS3, PLXNB2, PNISR, PNMA3, POPDC1, PPP1R3B, PPP2R3B, PRDM1, PRDM13, PRDM16, PREP, PRKCZ, PSD3, PTEN, PTGDS, PTPRS, RABL6, RAI1, RASA3, RASD1, RASGRF1, RASGRF2, RB1, RBM26, RCBTB1, RCN2, REV3L, RHOBTB2, RLBP1, RMND5B, RNF207, ROS1, RP1L1, RPH3AL, RPL22, RPS6KA6, RTN4IP1, RYR3, SAFB2, SAMD11, SASH1, SCAMP5, SCAPER, SCARA5, SEC63, SEMA6B, SERINC5, SGCZ, SH2D3A, SH2D4A, SHANK3, SIM1, SIRT6, SKI, SKIC3, SLC18A1, SLC22A16, SLC25A15, SLC25A6, SLC39A14, SLC47A2, SLC60A2, SLC7A2, SLC9D1, SLF1, SMAD9, SMOC2, SNAPC4, SNX33, SOBP, SOX7, SPACA7, SPECC1, SPIRE2, SPMAP2, SREBF1, STARD5, STC1, SYNE1, TBC1D2B, TBP, TBXT, TEX15, TFDP1, THBS2, TMC3, TMEM161B, TMEM203, TMEM255B, TMEM266, TMPRSS9, TNFRSF10A, TNFRSF14, TNFRSF25, TNFSF9, TP53, TRIML1, TRIOBP, TRIP10, TRPV2, TUBB3, TUBB4B, TUBGCP3, TUBGCP6, UHRF1, UPF3A, USP45, USP9X, UTS2, VAV1, VCAN, VGLL2, WASF1, WDR27, WWC1, XKR6, XPO7, ZBTB48, ZFR2, ZNF287, ZNF555, ZNF624, ZNF711, ZNF770, ZNRF4
Column: 12920_2015_123_MOESM2_ESM.xlsx-NewSuppTable4-Gene

Genes (959): ABCA2, ABHD17C, ABHD2, ABL1, ACER1, ACOT12, ACOT7, ACOT9, ACR, ACSBG1, ACSBG2, ACSF3, ACTC1, ACTRT2, ADAM28, ADAM7, ADAMDEC1, ADAMTS7, ADAMTSL3, ADGRV1, ADM2, ADPRHL1, ADRA1A, AFDN, AFG1L, AGGF1, AGPAT2, AGPAT5, AGRN, AGTR2, AIF1L, AJM1, AK9, AKAP10, AKAP17A, ALDH3A1, ALDH3A2, ALG12, ALG5, ALKBH7, AMD1, ANAPC2, ANGPT2, ANKRD11, ANKRD24, ANKRD34B, ANKRD34C, ANKRD54, AP3B2, APBA3, APOO, APOOL, AQR, AR, ARB2A, ARHGAP44, ARHGEF10, ARHGEF16, ARID3B, ARMC2, ARNT2, ARRDC1, ARRDC3, ARRDC5, ARSA, ASAH1, ASCC3, ASF1A, ASMT, ASMTL, ATCAY, ATG10, ATG5, ATP11A, ATP4B, ATP6V1B2, AVEN, BCL2A1, BEND3, BIN3, BLK, BMP1, BNC1, BNIP3L, BRCA1, BRCA2, BRD1, BTBD1, C15orf40, C1orf159, C22orf42, C2CD4C, C3, C6orf120, C8G, C8orf48, C8orf58, C8orf74, CA10, CACNA1B, CACTIN, CALHM4, CALHM5, CALHM6, CALML6, CAMK2N1, CAMTA1, CAPS, CASK, CATSPERD, CCAR2, CCDC144A, CCDC183, CCDC25, CCN6, CCNC, CCNH, CD164, CD226, CD70, CDC16, CDC40, CDCA2, CDH13, CDH15, CDH8, CDIN1, CDK10, CDK19, CDKN2A, CDYL2, CELF5, CELSR1, CEMIP, CENPV, CEP57L1, CEP85L, CERK, CERS3, CFAP161, CFAP74, CHAF1A, CHAMP1, CHD5, CHKB, CHM, CHMP1A, CHMP7, CHRM5, CHRNA2, CHRNA3, CHRNA5, CHRNB4, CIB2, CIMAP1B, CIMAP1C, CIMAP1D, CIMIP2A, CKMT2, CLDN23, CLIC3, CLK3, CLN8, CLPP, CLU, CMYA5, CNOT7, COL10A1, COL23A1, COL4A1, COL4A2, COMMD4, COPS3, COQ3, COX5A, COX7C, CPEB1, CPLX3, CPNE7, CPT1B, CRABP1, CRB3, CREB3L3, CRELD2, CRHBP, CRLF2, CSF2RA, CSGALNACT1, CSK, CSPG4, CTSB, CTSH, CUL4A, CXorf58, CYLC1, CYP1A1, CYP1A2, CYSRT1, DACH2, DAPK3, DCBLD1, DCLK1, DCUN1D2, DDO, DEF8, DEFA1, DEFA1B, DEFA3, DEFA4, DEFA5, DEFA6, DEFB1, DEFB103A, DEFB103B, DEFB104A, DEFB104B, DEFB105A, DEFB105B, DEFB106A, DEFB106B, DEFB107A, DEFB107B, DEFB130A, DEFB134, DEFB135, DEFB136, DEFB4A, DENND1C, DENND6B, DET1, DHFR, DHRS7B, DIPK1B, DIRAS1, DLC1, DLL1, DMD, DMTN, DNAH9, DNAJA4, DNAJC11, DOCK5, DOHH, DOK2, DOK6, DPEP1, DPH6, DPH7, DPP7, DPP9, DPYSL2, DSE, DUS3L, DUX4, DYNLT2, EBF2, EBI3, EDA2R, EDC3, EDF1, EEF2, EFHC2, EGFL7, EGR3, EHMT1, ELAC2, ELP3, EMC4, EMC7, ENTPD2, ENTPD4, ENTPD8, ENTR1, EPHX2, ERBB2, ERI1, ERICH1, ERMARD, ESCO2, ESPN, ETFA, EVI2A, EVI2B, EXD3, EXOSC8, EXTL3, F10, F2R, F2RL1, F2RL2, F7, FAAP20, FAH, FAM120B, FAM151B, FAM162B, FAM167A, FAM184A, FAM219B, FAM229B, FAM43B, FAM81B, FAM86B1, FAM86B2, FAM90A7, FANCA, FANCI, FARP1, FAXC, FBXO16, FBXO22, FBXO25, FBXW5, FDFT1, FEM1A, FER, FGF17, FGF20, FGL1, FHIP2B, FIBCD1, FIG4, FLCN, FOXO1, FOXO3, FRG1, FRG2, FRK, FSD1, FSD2, FUT3, FUT5, FUT6, FUT7, FYN, FZD3, FZR1, GABRD, GADD45B, GALR3, GAS6, GATA4, GCAT, GFRA2, GIPC3, GJD2, GNA11, GNA15, GNB1, GNG7, GNRH1, GOLGA6D, GOLGA6L9, GOLGA8A, GOLGA8B, GOPC, GPR108, GPR153, GPR34, GPR6, GPR82, GPRC6A, GRAMD4, GRID2, GRIK2, GRIN1, GRK1, GRTP1, GSR, GTF2E2, GTF2F1, GTF3C6, H1-0, HACE1, HAPLN1, HDAC10, HDAC2, HDGFL2, HDGFL3, HDX, HEPH, HES2, HES3, HES4, HES5, HMBOX1, HMG20A, HMG20B, HMGN5, HNRNPAB, HNRNPH1, HOMER2, HR, HS3ST5, HSD11B1L, HTR2C, HYKK, ICMT, IDH3A, IL13RA2, IL16, IL17REL, IL3RA, IMP3, INPP5E, INTS10, INTS9, IQGAP2, IREB2, ISG15, ISL2, KATNBL1, KBTBD11, KCNAB2, KCNRG, KCTD5, KCTD9, KDM4B, KDM6A, KHSRP, KIAA0825, KIF13B, KLHDC7B, KLHL17, KLHL21, KPNA5, LAMA4, LAMC3, LAMP1, LCN10, LCN12, LCN15, LCN6, LCN8, LCNL1, LGALS1, LGALS9B, LGI3, LHFPL6, LIN28B, LINGO1, LMAN1L, LMF2, LMNB2, LONP1, LONRF1, LOXL2, LPAR6, LPCAT4, LPL, LRBA, LRCH2, LRG1, LRRC26, LRRC75A, LUZP4, LZTS1, MAMDC4, MAN1A1, MAN1B1, MAN2C1, MAOA, MAOB, MAP2K2, MAP2K4, MAPK11, MAPK12, MAPK8IP2, MAPKBP1, MARCKS, MAT2B, MATK, MC1R, MCF2L, MCHR2, MCM9, MCPH1, MCTP1, MED9, MEF2C, MEGF6, MEIS2, MESD, METTL24, MEX3B, MFHAS1, MFSD12, MGA, MICAL1, MICOS13, MICU3, MIER2, MINAR1, MIOX, MLC1, MLLT1, MMEL1, MORF4L1, MORN1, MOV10L1, MPI, MPND, MPRIP, MRPL41, MRPL46, MRPL54, MRPS11, MRPS31, MRTFA, MSH3, MSR1, MSRA, MTAP, MTHFD1L, MTHFS, MTMR7, MTMR9, MTRES1, MTUS1, MTX3, MUL1, MXRA5, MYDGF, MYOCD, MYOM2, NAT1, NAT2, NAT9, NBEA, NCAPH2, NCLN, NCOR1, NDFIP2, NDOR1, NDP, NDUFA11, NEFM, NEIL1, NEIL2, NELFB, NF1, NFIC, NHERF1, NHP2, NKX2-6, NKX3-1, NLGN4X, NMRK2, NOC2L, NOL12, NOL9, NOP10, NOTCH1, NOXA1, NPDC1, NPHP4, NPM2, NPY2R, NR2E1, NR2F1, NRARP, NRG4, NRTN, NSMF, NT5DC1, NT5M, NUDT18, NUGGC, NUP214, NUS1, NUTM1, OMG, OPHN1, OR4F16, OR4F17, OR4F21, OR4F29, OR4F3, OR4F5, OSTM1, P2RY8, PANK4, PANX2, PARK7, PAXX, PBK, PCID2, PCM1, PDCD2, PDE10A, PDGFRL, PDLIM2, PDSS2, PEAK1, PEBP4, PEMT, PER3, PEX10, PGBD4, PHF10, PHF13, PHPT1, PHYHIP, PHYKPL, PIAS4, PIGL, PIK3R1, PIM3, PINX1, PIP5K1C, PIWIL2, PJA2, PLCH2, PLD6, PLEKHG1, PLEKHG5, PLEKHN1, PLIN3, PLIN4, PLIN5, PLN, PLPP2, PLS3, PLXNB2, PMPCA, PNISR, PNMA2, PNMA3, PNMA6A, PNOC, PNPLA7, POF1B, POLR3D, POPDC1, POPDC3, PPCDC, PPIL6, PPP1R3B, PPP2CB, PPP2R2A, PPP2R3B, PPP3CC, PPP6R2, PRAG1, PRDM1, PRDM13, PRDM16, PRDX4, PREP, PRKCZ, PRKN, PRKX, PRMT2IP, PROZ, PRR22, PRR5, PRR5-ARHGAP8, PRSS27, PRSS55, PRXL2B, PSD3, PSMA4, PSMB1, PSPN, PSTPIP1, PTEN, PTGDS, PTK2B, PTPN9, PTPRS, QRFP, QRSL1, RAB11FIP4, RAB37, RABL2B, RABL6, RAI1, RAMAC, RANBP3, RASA1, RASA3, RASD1, RASGRF1, RASGRF2, RASGRP1, RAX2, RB1, RBM26, RBMXL3, RCBTB1, RCN2, REEP4, RER1, REV3L, RFPL4B, RFX2, RFX6, RHOBTB2, RLBP1, RMND5B, RNF207, RNF208, ROS1, RP1L1, RPF2, RPH3AL, RPL13, RPL22, RPL36, RPP25, RPS17, RPS23, RPS6KA6, RSPH4A, RTN4IP1, RTTN, RUFY1, RWDD1, RYR3, S100Z, S1PR4, SAFB, SAFB2, SAMD11, SAPCD2, SASH1, SAT1, SATL1, SAXO2, SBF1, SCAMP2, SCAMP5, SCAPER, SCARA3, SCARA5, SCML4, SCO2, SEC63, SELENOO, SEMA6B, SERINC5, SESN1, SFTPC, SGCZ, SGTA, SH2D3A, SH2D4A, SH2D7, SH3BGRL, SH3GL1, SH3GL3, SHANK3, SHC2, SHD, SHISA6, SHOX, SIM1, SIN3A, SIRT6, SKI, SKIC3, SKIC8, SLC12A6, SLC16A10, SLC18A1, SLC22A16, SLC25A15, SLC25A23, SLC25A37, SLC25A41, SLC25A6, SLC34A3, SLC35F1, SLC35G5, SLC38A12, SLC39A14, SLC39A3, SLC47A1, SLC47A2, SLC60A2, SLC7A2, SLC9D1, SLF1, SMAD9, SMIM24, SMOC2, SMPD2, SNAPC4, SNUPN, SNX3, SNX33, SOBP, SOCS6, SORBS3, SOX1, SOX7, SPACA7, SPAG11A, SPAG11B, SPATA2L, SPATA33, SPECC1, SPG7, SPIRE2, SPMAP2, SPPL2B, SPRED1, SPRY2, SPRYD7, SPZ1, SREBF1, SSBP2, SSNA1, STAG2, STAP2, STARD5, STC1, STMN4, STPG3, SUPT20H, SYCE3, SYNE1, TAS1R1, TBC1D2B, TBP, TBXA2R, TBXT, TCF25, TDRP, TEKTIP1, TENT2, TEX13B, TEX15, TFDP1, THAP3, THBS2, THBS4, THOP1, THRA, TICAM1, TIMM13, TIPE1, TJP3, TLE5, TLE6, TLNRD1, TM6SF1, TMC3, TMCO5A, TMED3, TMEM141, TMEM161B, TMEM167A, TMEM203, TMEM255B, TMEM266, TMEM52, TMIGD2, TMPRSS9, TNFRSF10A, TNFRSF10B, TNFRSF10C, TNFRSF10D, TNFRSF13B, TNFRSF14, TNFRSF25, TNFRSF9, TNFSF14, TNFSF9, TNKS, TOM1L2, TOR4A, TP53, TPRN, TRABD, TRAF2, TRAF3IP2, TRAPPC3L, TRIM13, TRIM35, TRIML1, TRIML2, TRIOBP, TRIP10, TRPV2, TSLIG3B, TSPAN3, TSPYL1, TTLL8, TUBB3, TUBB4B, TUBE1, TUBGCP3, TUBGCP6, TUSC3, TYMP, UAP1L1, UBB, UBE2Q2, UBXN10, UBXN6, UBXN8, UHRF1, ULK2, ULK3, UPF3A, USP17L2, USP22, USP45, USP9X, UTS2, VAMP3, VAV1, VCAN, VGLL2, VMAC, VPS37A, VPS9D1, VSIG4, VWA5B1, WASF1, WDR27, WHAMM, WWC1, XKR5, XKR6, XPO7, XRCC4, YIPF6, YJU2, ZBED4, ZBTB24, ZBTB48, ZBTB7A, ZCCHC9, ZDHHC2, ZFAND6, ZFP42, ZFR2, ZFYVE16, ZMYND19, ZNF18, ZNF276, ZNF287, ZNF395, ZNF554, ZNF555, ZNF556, ZNF57, ZNF596, ZNF624, ZNF705D, ZNF711, ZNF77, ZNF770, ZNF778, ZNRF3, ZNRF4, ZUP1
Column: 12920_2015_123_MOESM1_ESM.docx-2-Gene

Genes (946): ABCA2, ABHD17C, ABHD2, ABL1, ACER1, ACOT12, ACOT7, ACOT9, ACR, ACSBG1, ACSBG2, ACSF3, ACTC1, ACTRT2, ADAM28, ADAM7, ADAMDEC1, ADAMTS7, ADAMTSL3, ADGRV1, ADM2, ADPRHL1, ADRA1A, AFDN, AFG1L, AGGF1, AGPAT2, AGPAT5, AGRN, AGTR2, AIF1L, AJM1, AK9, AKAP10, AKAP17A, ALDH3A1, ALDH3A2, ALG12, ALG5, ALKBH7, AMD1, ANAPC2, ANGPT2, ANKRD11, ANKRD24, ANKRD34B, ANKRD34C, ANKRD54, AP3B2, APBA3, APOO, APOOL, AQR, AR, ARB2A, ARHGAP44, ARHGEF10, ARHGEF16, ARID3B, ARMC2, ARNT2, ARRDC1, ARRDC3, ARRDC5, ARSA, ASAH1, ASCC3, ASF1A, ASMT, ASMTL, ATCAY, ATG10, ATG5, ATP11A, ATP4B, ATP6V1B2, AVEN, BCL2A1, BEND3, BIN3, BLK, BMP1, BNC1, BNIP3L, BRCA1, BRCA2, BRD1, BTBD1, C15orf40, C1orf159, C22orf42, C2CD4C, C3, C6orf120, C8G, C8orf48, C8orf58, C8orf74, CA10, CACNA1B, CACTIN, CALHM4, CALHM5, CALHM6, CALML6, CAMK2N1, CAMTA1, CAPS, CASK, CATSPERD, CCAR2, CCDC144A, CCDC183, CCDC25, CCN6, CCNC, CCNH, CD164, CD226, CD70, CDC16, CDC40, CDCA2, CDH13, CDH15, CDH8, CDIN1, CDK10, CDK19, CDKN2A, CDYL2, CELF5, CELSR1, CEMIP, CENPV, CEP57L1, CEP85L, CERK, CERS3, CFAP161, CFAP74, CHAF1A, CHAMP1, CHD5, CHKB, CHM, CHMP1A, CHMP7, CHRM5, CHRNA2, CHRNA3, CHRNA5, CHRNB4, CIB2, CIMAP1B, CIMAP1C, CIMAP1D, CIMIP2A, CKMT2, CLDN23, CLIC3, CLK3, CLN8, CLPP, CLU, CMYA5, CNOT7, COL10A1, COL23A1, COL4A1, COL4A2, COMMD4, COPS3, COQ3, COX5A, COX7C, CPEB1, CPLX3, CPNE7, CPT1B, CRABP1, CRB3, CREB3L3, CRELD2, CRHBP, CRLF2, CRYBG1, CSF2RA, CSGALNACT1, CSK, CSPG4, CTSB, CTSH, CUL4A, CXorf58, CYLC1, CYP1A1, CYP1A2, CYSRT1, DACH2, DAPK3, DCBLD1, DCLK1, DCUN1D2, DDO, DEF8, DEFA1, DEFA1B, DEFA3, DEFA4, DEFA5, DEFA6, DEFB1, DEFB103A, DEFB103B, DEFB104A, DEFB104B, DEFB105A, DEFB105B, DEFB106A, DEFB106B, DEFB107A, DEFB107B, DEFB130A, DEFB134, DEFB135, DEFB136, DEFB4A, DENND1C, DENND6B, DET1, DHFR, DHRS7B, DIPK1B, DIRAS1, DLC1, DLL1, DMD, DMTN, DNAH9, DNAJA4, DNAJC11, DOCK5, DOHH, DOK2, DOK6, DPEP1, DPH6, DPH7, DPP7, DPP9, DPYSL2, DSE, DUS3L, DYNLT2, EBF2, EBI3, EDA2R, EDC3, EDF1, EEF2, EFHC2, EFL1, EGFL7, EGR3, EHMT1, ELAC2, ELP3, EMC4, EMC7, ENTPD2, ENTPD4, ENTPD8, ENTR1, EPHX2, ERBB2, ERI1, ERICH1, ERMARD, ESCO2, ESPN, ETFA, EVI2A, EVI2B, EXD3, EXOSC8, EXTL3, F10, F2R, F2RL1, F2RL2, F7, FAAP20, FAH, FAM120B, FAM151B, FAM162B, FAM167A, FAM184A, FAM219B, FAM229B, FAM43B, FAM81B, FAM86B1, FAM86B2, FANCA, FANCI, FARP1, FAXC, FBXO16, FBXO22, FBXO25, FBXW5, FDFT1, FEM1A, FER, FGF17, FGF20, FGL1, FHIP2B, FIBCD1, FIG4, FLCN, FOXO1, FOXO3, FRG1, FRG2, FRK, FSD1, FSD2, FUT3, FUT5, FUT6, FUT7, FYN, FZD3, FZR1, GABRD, GADD45B, GALR3, GAS6, GATA4, GCAT, GFRA2, GIPC3, GJD2, GNA11, GNA15, GNB1, GNG7, GNRH1, GOLGA6D, GOLGA6L9, GOLGA8A, GOLGA8B, GOPC, GPR108, GPR153, GPR34, GPR6, GPR82, GPRC6A, GRAMD4, GRID2, GRIK2, GRIN1, GRK1, GRTP1, GSR, GTF2E2, GTF2F1, GTF3C6, H1-0, HACE1, HAPLN1, HDAC10, HDAC2, HDGFL2, HDGFL3, HDX, HEPH, HES2, HES3, HES4, HES5, HMBOX1, HMG20A, HMG20B, HMGN5, HNRNPAB, HNRNPH1, HOMER2, HR, HS3ST5, HSD11B1L, HTR2C, HYKK, ICMT, IDH3A, IL13RA2, IL16, IL17REL, IL3RA, IMP3, INPP5E, INTS10, INTS9, IQGAP2, IREB2, ISG15, ISL2, KATNBL1, KBTBD11, KCNAB2, KCNRG, KCTD5, KCTD9, KDM4B, KDM6A, KHSRP, KIAA0825, KIF13B, KLHDC7B, KLHL17, KLHL21, KPNA5, LAMA4, LAMC3, LAMP1, LCN10, LCN12, LCN15, LCN8, LCNL1, LGALS1, LGALS9B, LGI3, LHFPL6, LIN28B, LINGO1, LMAN1L, LMF2, LMNB2, LONP1, LONRF1, LOXL2, LPAR6, LPCAT4, LPL, LRBA, LRCH2, LRG1, LRRC26, LRRC75A, LUZP4, LZTS1, MAMDC4, MAN1A1, MAN1B1, MAN2C1, MAOA, MAOB, MAP2K2, MAP2K4, MAPK11, MAPK12, MAPK8IP2, MAPKBP1, MAT2B, MATK, MC1R, MCF2L, MCHR2, MCM9, MCPH1, MCTP1, MED9, MEF2C, MEGF6, MEIS2, MESD, METTL24, MEX3B, MFHAS1, MFSD12, MGA, MICAL1, MICOS13, MICU3, MIER2, MINAR1, MIOX, MLC1, MLLT1, MMEL1, MORF4L1, MORN1, MOV10L1, MPI, MPND, MPRIP, MRPL41, MRPL54, MRPS11, MRPS31, MRTFA, MSH3, MSR1, MSRA, MTAP, MTHFD1L, MTHFS, MTMR7, MTMR9, MTRES1, MTUS1, MTX3, MUL1, MXRA5, MYDGF, MYOCD, MYOM2, NAT1, NAT2, NAT9, NBEA, NCAPH2, NCLN, NCOR1, NDFIP2, NDOR1, NDP, NDUFA11, NEFM, NEIL1, NEIL2, NELFB, NF1, NFIC, NHERF1, NHP2, NKX2-6, NKX3-1, NLGN4X, NMRK2, NOC2L, NOL9, NOP10, NOTCH1, NOXA1, NPDC1, NPHP4, NPM2, NPY2R, NR2E1, NR2F1, NRARP, NRG4, NRTN, NSMF, NT5DC1, NT5M, NUGGC, NUP214, NUS1, NUTM1, OMG, OPHN1, OR4F17, OR4F21, OR4F3, OR4F5, OSTM1, P2RY8, PANK4, PANX2, PARK7, PAXX, PBK, PCID2, PCM1, PDCD2, PDE10A, PDGFRL, PDLIM2, PDSS2, PEAK1, PEBP4, PEMT, PER3, PEX10, PGBD4, PHF10, PHF13, PHPT1, PHYHIP, PHYKPL, PIAS4, PIGL, PIK3R1, PIM3, PINX1, PIP5K1C, PIWIL2, PJA2, PLCH2, PLD6, PLEKHG1, PLEKHG5, PLEKHN1, PLIN3, PLIN4, PLIN5, PLN, PLPP2, PLS3, PLXNB2, PMPCA, PNISR, PNMA2, PNMA3, PNOC, PNPLA7, POF1B, POLR3D, POPDC1, POPDC3, PPCDC, PPIL6, PPP1R3B, PPP2CB, PPP2R2A, PPP2R3B, PPP3CC, PPP6R2, PRDM1, PRDM13, PRDM16, PRDX4, PREP, PRKCZ, PRKN, PRKX, PRMT2IP, PROZ, PRR22, PRR5, PRR5-ARHGAP8, PRSS27, PRSS55, PRXL2B, PSD3, PSMA4, PSMB1, PSPN, PSTPIP1, PTEN, PTGDS, PTK2B, PTPN9, PTPRS, QRFP, QRSL1, RAB11FIP4, RAB37, RABL2B, RABL6, RAI1, RAMAC, RANBP3, RASA1, RASA3, RASD1, RASGRF1, RASGRF2, RASGRP1, RAX2, RB1, RBM26, RBMXL3, RCBTB1, RCN2, REEP4, RER1, REV3L, RFPL4B, RFX2, RFX6, RHOBTB2, RLBP1, RMND5B, RNF207, RNF208, ROS1, RP1L1, RPF2, RPH3AL, RPL13, RPL22, RPL36, RPP25, RPS23, RPS6KA6, RSPH4A, RTN4IP1, RTTN, RUFY1, RWDD1, RYR3, S100Z, S1PR4, SAFB, SAFB2, SAMD11, SAPCD2, SASH1, SAT1, SATL1, SAXO2, SBF1, SCAMP2, SCAMP5, SCAPER, SCARA3, SCARA5, SCML4, SEC63, SELENOO, SEMA6B, SERINC5, SESN1, SFTPC, SGCZ, SGTA, SH2D3A, SH2D4A, SH2D7, SH3BGRL, SH3GL1, SH3GL3, SHANK3, SHC2, SHD, SHISA6, SHOX, SIM1, SIN3A, SIRT6, SKI, SKIC3, SKIC8, SLC12A6, SLC16A10, SLC18A1, SLC22A16, SLC25A15, SLC25A23, SLC25A37, SLC25A41, SLC25A6, SLC34A3, SLC35F1, SLC35G5, SLC38A12, SLC39A14, SLC39A3, SLC47A1, SLC47A2, SLC60A2, SLC7A2, SLC9D1, SLF1, SMAD9, SMIM24, SMOC2, SMPD2, SNAPC4, SNUPN, SNX3, SNX33, SOBP, SOCS6, SORBS3, SOX1, SOX7, SPACA7, SPAG11A, SPAG11B, SPATA2L, SPATA33, SPECC1, SPG7, SPIRE2, SPMAP2, SPPL2B, SPRED1, SPRY2, SPRYD7, SPZ1, SREBF1, SSBP2, SSNA1, STAG2, STAP2, STARD5, STC1, STMN4, STPG3, SUPT20H, SYCE3, SYNE1, TAS1R1, TBC1D2B, TBP, TBXA2R, TBXT, TCF25, TDRP, TEKTIP1, TENT2, TEX13B, TEX15, TFDP1, THAP3, THBS2, THBS4, THOP1, THRA, TICAM1, TIMM13, TIPE1, TJP3, TLE5, TLE6, TLNRD1, TM6SF1, TMC3, TMCO5A, TMED3, TMEM141, TMEM161B, TMEM167A, TMEM203, TMEM255B, TMEM266, TMEM52, TMIGD2, TMPRSS9, TNFRSF10A, TNFRSF10B, TNFRSF10C, TNFRSF10D, TNFRSF13B, TNFRSF14, TNFRSF25, TNFRSF9, TNFSF14, TNFSF9, TNKS, TOM1L2, TOR4A, TP53, TPRN, TRABD, TRAF2, TRAF3IP2, TRAPPC3L, TRIM13, TRIM35, TRIML1, TRIML2, TRIOBP, TRIP10, TRPV2, TSLIG3B, TSPAN3, TSPYL1, TTLL8, TUBB4A, TUBB4B, TUBE1, TUBGCP3, TUBGCP6, TUSC3, TYMP, UAP1L1, UBB, UBE2Q2, UBXN10, UBXN6, UBXN8, ULK2, ULK3, UPF3A, USP17L2, USP22, USP45, USP9X, UTS2, VAMP3, VAV1, VCAN, VGLL2, VMAC, VPS37A, VPS9D1, VSIG4, VWA5B1, WASF1, WDR27, WHAMM, WWC1, XKR6, XPO7, XRCC4, YIPF6, YJU2, ZBED4, ZBTB24, ZBTB48, ZBTB7A, ZCCHC9, ZDHHC2, ZFAND6, ZFP42, ZFR2, ZFYVE16, ZMYND19, ZNF18, ZNF276, ZNF287, ZNF395, ZNF554, ZNF555, ZNF556, ZNF57, ZNF596, ZNF624, ZNF705D, ZNF711, ZNF77, ZNF770, ZNF778, ZNRF3, ZNRF4, ZUP1
Column: 12920_2015_123_MOESM1_ESM.docx-2-Gene_ID_2

Paper: PMC4522148
